Paper: PMC7898669
Gene lists read by software from the paper's tables and supplementary files (Rummagene). Names were converted to human gene symbols, whatever the organism studied; row order is not kept.

Column: fphar-11-622212.nxml--Genes
Caption: China was converted to cDNA using a reverse transcription kit (Thermo Scientific, United States). **Table 1**  Primer sequences of real-time PCR analyses for mRNA expressionCCNB1CDK1CDK2CCND1CCNA2CDC20CCNB2CKS2β-Actin
Genes (8): CDC20, CCNA2, CDK1, CKS2, CCND1, CCNB2, CCNB1, CDK2
